Paper: PMC12840987
Source: Rummagene, which extracts columns of genes from supplementary tables. Genes are given as human symbols even where the study used another organism, and not in the table's order.

Column: ijms-27-00875.nxml-Table_1-Gene_Name
Genes (6): YBX1 ZEB2 SNAI1 TWIST1 SP1 EZH2
